Gene lists read by software from the paper's tables and supplementary files (Rummagene). Names were converted to human gene symbols, whatever the organism studied; row order is not kept.

Genes (990): DNAJC7, NEDD4, ANAPC2, AXIN1, BAX, SDK2, PIGV, CCL5, POLE2, FOXE1, IHO1, SH3KBP1, MRPL16, DNAJC5, HMGA2, ATXN3, LRRC7, FMN1, SMC1B, RNPS1, IL6R, SLC11A1, KRTAP5-6, NANP, TRAF7, YWHAB, ARID4A, CCN1, YES1, PARD3, RUSC1, ADCY3, NCEH1, MUC3A, GPER1, POLR2A, TMEM132D, PAPLN, PPP3CA, KCNC2, TRADD, DBF4, KLHL29, CEP55, RHOU, GEN1, MAPK14, CCL4L1, S100A14, CHD1L, MYH6, G3BP2, DRD2, CCL3, CALML5, ACADVL, CFLAR, BCL11B, DYNLT1, PDGFRB, CDC14A, AGT, FGD1, SASH1, CATSPER2, NMRK1, ANK2, ADRB2, MYOD1, VAV3, KCNK4, B3GNT3, PNLIPRP3, SUMO2, DCN, H3C14, PTK2, EPS8, TCIM, TIPE3, PSMF1, CUL7, MYF5, WNT10B, ILK, AKTIP, CRY1, CALR, GALP, MSH2, ANKRD17, LUM, INHBB, CATSPERD, CSPG4, RACK1, MPIG6B, CRTAP, MAP2K4, SLC13A5, RASSF1, RASGRP3, NFATC2, NOD2, CHMP4A, UBE2U, TAAR1, RAC2, APOE, ALDH5A1, SAMSN1, STXBP5L, TET1, SFRP2, E2F2, PAX2, PPP1R15A, TMEM203, CCL17, F2RL1, HOOK1, CIB1, DLGAP5, EP300, PLCB1, OR9Q2, LPIN3, DNAAF1, KLHL3, NFASC, DCAF8, THRB, MYH14, BMPR2, ITGB1, SLC5A3, SLC15A2, PHF8, NEO1, WNT11, CAMK1D, XAF1, SFRP1, MSX1, NUP58, UBASH3B, PCOLCE2, TRAPPC2, TCIRG1, SPACA3, TCP1, UTP4, LATS1, H4C9, ACSBG1, ATF4, IL2, RUNX1, PIK3R2, SENP1, WDR4, KNG1, CSK, PDPR, AK3, NTRK1, HCLS1, SRSF2, PHF1, WASF1, UNC5B, DEFA3, PEX13, SLC40A1, SH3GLB1, GPR4, KRAS, SEC63, HLA-C, H4C12, SLC25A3, ZAP70, PSMD12, SMAD4, SLIT3, SLAMF1, DMRTA2, RPL17, ERCC6L, NF1, ITGA11, APOA5, JUND, SLC7A14, DEFB131A, PTGS2, ATXN1L, CHRM1, AP1M1, BCL2L1, EZR, TRIB1, SRI, GNAQ, NEUROD1, SPTLC1, STING1, TGFBR2, PTGER4, TIGIT, ADAM10, KAT5, BAIAP2L2, FKBP1A, PRODH, NOTCH4, CAD, PHF5A, INHBE, RNF126, KDM3A, NDUFV2, VRK1, SYT7, BCL2L10, SCARF1, SSR1, CAMK2N1, CNP, PPP2R1B, KIF26B, CDK5R1, NFKB1, DNAAF3, HES1, MAPK3, YTHDF1, KBTBD12, ZC3H12A, GALNT14, ANXA5, HKDC1, ELF5, CNTF, KCNU1, SLIT2, OGT, GAST, SKI, CLDN1, DPYSL2, OSM, ULBP2, TENM1, DEFA5, ABRAXAS2, NUDT19, MRPL37, TPRKB, SSH2, RBM14, PGAM2, PPIH, ACIN1, WHAMM, CHEK1, B4GALT3, CCL22, OLR1, MAX, UBE2S, RFFL, RELA, FAM20A, DFFA, SEMA6A, AP2A2, CHMP3, F2R, TBCD, LCAT, CASK, AQP2, H2AB3, GAMT, MED31, CD81, SIX4, BBS5, C5AR2, CDKN1A, NSD2, DCTN1, MUC1, RAMP3, BTRC, AQP1, FN1, TBC1D20, TRA2A, ERCC6, PURB, TGFB2, TAF5, KLK8, EPHB1, RDX, CDCA8, SNW1, CHRNA9, OR5D16, RPL22, CD74, TYW5, GCC1, DRD3, PLK1, CLSTN2, BDKRB1, GRIA1, PCNA, SEMA5A, DNPEP, NRAS, PRELID3B, PLCD3, MAT2A, NR1D1, ALOX15, SNX4, IL2RG, RAC1, MYL1, COMT, SPTLC2, PIP4K2C, RORC, CHPT1, ING2, RAB10, OR5H14, SF3B1, AP2M1, PAWR, SSRP1, PAK1, DEPTOR, SECISBP2, BHLHE40, IL33, MAP1B, TRPC1, WDR1, AGTR2, TNIP1, PARP1, RPL37A, SERP1, PSMA6, FGF23, AKT1, TACR2, HHLA2, EVPL, TBC1D8, NEDD4L, KIF4B, CAMK2A, PPP3CB, POLR2K, H2AC25, SNCA, PCDHB9, SCN2A, IL4, CASP7, ADAMTS15, GALNTL6, ACR, CYP26B1, TC2N, EBP, CHGA, MTMR4, COL26A1, SCN7A, HLA-DRB1, URI1, GNAS, NFE2L2, VBP1, XDH, RHOQ, RAB27A, PTN, CREB1, SPAG4, HSPA1A, CTNNBIP1, NOS1AP, IQCB1, PDK3, ZNF268, LAMTOR1, GAP43, PGLYRP3, PFN1, RANGAP1, MSH6, SLX1B, FERMT2, RABEP2, CSF2, CSNK1D, PSMC6, CRTAM, THBS1, NRP1, SRC, GPAT4, PSMA4, MMD, CIMAP1A, RAB40AL, CENPN, NKX6-1, ZNF281, OR8D2, RBP4, CTNNA1, LIMK1, GNMT, AKAP5, EN2, SLC18A3, LCLAT1, SWI5, ABLIM1, CLVS2, DGAT1, BCL2, EPHA4, DNM1, PRKCZ, HOXD10, CASP5, ANXA1, SLC25A11, P2RX1, RDH12, AMPH, TCF7L2, TRIM28, IL12B, MAP2K2, NGFR, KCNN4, KDM4A, PEX14, SNAP29, RGMA, SUCLG2, PDCD6, VPS4A, PRKG1, MANEA, CHST14, NDUFV1, HLA-DQA1, SMARCA2, IL1B, SHISA8, MELTF, DNMT3L, RAB1A, C1QTNF3, POLI, NLGN3, ARF6, CCNQ, B4GALT5, SLC35B1, LIN7C, CYP39A1, STAP1, SNX2, ATP2B2, HLA-DRB5, CD55, RPS21, CD276, KLHL5, POU1F1, RPS27A, OCLN, GAS2L2, LTC4S, NCK2, PSEN1, XBP1, CIB2, NAPB, PGGT1B, TGFA, DVL1, LAT, PCDHGC3, SHANK3, RMI1, TATDN2, SEMA4F, SPHK2, CCNC, UBA52, ANK3, KAT8, SOCS3, PLD6, CXCL9, ATP13A3, RPS17, IFT27, LBR, HSPD1, OR13C4, IFNA10, CFTR, ARL13B, CSNK1A1, PLXNC1, SLC17A8, OAZ2, TEAD3, MPHOSPH10, IL10, FABP9, TALDO1, PSEN2, ACTR2, FYCO1, IPO7, IGF2BP2, KCNB1, NMT2, RAPGEF2, IPO5, NXT2, PODXL, LRP6, SOCS2, KCNA3, PFN2, UVRAG, ORAI2, RPSA, EPHA7, HSPA1B, IGFBP3, UBB, IRAK1, CTSB, RPS14, DLG4, IKBKB, CRHR2, ISL1, DNAJB5, PPP2CA, C2CD5, STAT6, CR2, SHC1, SYT5, LHPP, RILPL2, CLK4, ISG15, GABRA5, GH2, ALDH3B1, NKX3-2, MYO15A, RNF8, HDAC4, GATA2, EFR3A, SLC22A12, CHKA, HIPK3, HSPA9, DESI2, LILRA2, SLC6A4, PSMA5, ATP6V0A4, TIMELESS, DGKZ, NAMPT, SIK2, FBH1, DAB2IP, XCL1, ATM, QPRT, SYVN1, SIVA1, SOX9, ESR2, LEP, CALCOCO1, TBX20, HAUS7, MAD1L1, MS4A2, DMPK, SRRT, CAPZA2, CENPH, POLR3A, KCNH1, TFPI2, WDR46, IL5, TIRAP, RNF13, IL18R1, KPNB1, LHX1, LPAR3, EFNA1, SHH, CD48, ADRA1B, SOX14, DYNC1LI1, NDST4, CRMP1, PSMA8, BCL2L11, APOBR, APBA3, STK26, NLRP3, USP25, CD3E, MRAP2, CD79A, IGF1, DAB1, GRIP1, KIF15, SCN8A, GUCA1B, CIAO2B, SHC3, OR51E2, ANO6, PSMC3, CHRM2, DEFA6, LEF1, H3C2, TUBGCP3, EXT1, CRAT, ITCH, GHR, PPP1R12B, AIF1L, RPL24, XRN2, KCNH2, SNAPC2, ADH5, MIEF2, NISCH, NMB, DMC1, IGL, P2RX7, TGFBR1, CLSTN1, EGLN3, UBE2D1, SLC25A12, SLC9B1, GRK2, MAP3K7, TSPAN4, INPPL1, ATG5, PSME2, SOX2, FOLR1, GNG11, DTNBP1, FLT3LG, KIF2B, TBL1X, NUP93, SPTBN5, TRIM67, EIF4E1B, ALPI, HIPK2, ELAPOR1, NPLOC4, VAPB, DGKH, NFKBIE, IFITM2, LAMP5, ANKRD27, EIF4E, VN1R4, FAS, REP15, PHKA1, LSS, ITPK1, CST11, JAG2, MAPKAPK2, RNF180, OGG1, HRAS, CDH6, UVSSA, CYTH3, MYH9, INPP5K, WDR82, OCRL, OSER1, PDE4B, SLC4A9, STMN2, RTN4IP1, CACNA1C, IFNA13, PTEN, CDK9, PRPH2, GJB3, VAX2, GGCX, C2CD4D, NCBP2L, PRKCE, BIRC3, NUDT5, TRAF2, C5AR1, PARVA, MACROH2A1, PDZK1, COBL, VAMP2, DUOX1, PLXNA3, ATCAY, ZFYVE28, CEACAM1, CDH2, PTPN2, SMTNL1, GNAT2, FMOD, GSC, SORBS2, IFNA16, GATA3, TOP2B, CD44, UBE4B, AIM2, TIMP1, PTGER1, RPS6, JUN, IL34, GLS2, KCNJ12, PML, ADIPOQ, KLRB1, MMP14, AKAP1, RAB22A, ARF1, POLR2D, CEP164, BCL9L, ZC3H12D, SON, ITPR2, TIAM2, KCNK16, ATP6V0A2, HSD11B1, CLIC2, NDEL1, RAB9A, DPY30, CCL21, PTH, CYBB, HAUS3, SYT1, SGPL1, CLSTN3, LDLRAD3, NOS1, ELOVL6, FETUB, GABRE, PHETA1, ANXA6, EEF1AKMT2, CHRNA1, PIN1, TEN1, CCT3, TNFRSF10A, TTC7B, STARD9, CHMP4B, BTG1, APCS, H3-3A, RARG, NOP16, AP1S3, COLQ, GBF1, CMTM5, TXN2, NRF1, EGR1, ITGA6, TCAP, INA, LYN, ATP6V0E1, ESX1, SPPL2A, NOS2, JAML, CTH, OS9, DDX5, KLKB1, ACVR1, GRM1, B9D2, SLC30A5, SH3BP5L, CCNH, ANGPTL3, TAF1L, CPNE6, SLC25A10, IMPG1, PPWD1, IFIT3, KCNK18, NAGA, EFEMP1, BNIP3L, PRKACA, KCNAB1, LIPC, ASPH, NEGR1, RBPJ, MEFV, CENPU, RIPK3, ZEB1, RUNX2, ZPR1, CD3G, PLOD3, FUT7, DPP10, ATP2B4, SKP2, KRTAP2-1, FBXO5, LRP8, CCDC22, CCL2, MAFF, PIGM, FBXL19, NMRK2, BCL10, MTOR, MTMR3, PTP4A1, OGDH, SFRP5, BRCA1, MYD88, RPL38, ATP11C, KCTD17, RPL6, OR4P4, ANG, GDAP2, DAP, HOXA5, CUL1, ADAMTS8, POTEM, FGF17, ACVRL1, JPH4, CARD11, SUMF1, STAG3, PGAP2, PLP1, ACHE, HOXB9, RPL3, OIP5, UGCG, EID2, TTLL5, MAGOHB, EEF1A2, MET, OR6C68, CACNA2D2, PRMT1, STYXL1, ADAM8, GAPDHS, FLT3, RAB5A, ABR, ECM2, CTC1, CCR5, NUMB, CRYBA1, HRG, PTPMT1, RASGEF1B, CACNA1A, SLC51A, MED13, NDUFS7, AIFM3, NDUFV3, GGTLC3, MARK2, EDN2, SUPT5H, IFITM3, PAM, SYTL1, MAP2, PPARGC1A, DRD5, SLC30A10, TBC1D10B, HEXA, NGLY1, ITM2A, RALA, PTK7, VPS13A, APEX1, TUBB1, CCDC88C, RARS1, TNF, CCL26, MAP2K7, FBXO22, VPS9D1, FGF2, PRIM2, TSSK1B, ACTR1A, GRIN1, HUWE1
Column: pone.0200003.s006.txt--Unnamed_150

Genes (981): EZR, KCNA3, DEFB1, HLA-DPA1, CALU, BARHL1, CX3CL1, WNT4, SLC2A8, IQCF1, CELA1, TGFBR1, RAB40C, GTF2F1, RAP1GAP2, NEUROD1, WAS, TUBA3E, TAC3, HEY2, FABP2, CD69, CEBPB, TIMM10B, SARDH, GRIK5, XPNPEP2, NCAM1, PSMD11, SDK1, ARPC2, CYLD, ATIC, BMAL1, DUSP10, MUC1, NEK2, H4C12, RPS6KA1, FN1, GAL, PBLD, NTRK3, UBA52, ECI1, TLE2, HDAC7, HEMK1, AP1S1, PLD6, PRKDC, SLBP, NR3C1, NAPEPLD, LONP2, VCL, ATP7A, THRAP3, FOXO3, IL2, KIF22, SFRP1, TAL1, PDCD6IP, FZD4, ERBB2, FAN1, MAPK1, SLC5A6, NUP35, SCUBE1, EGFR, MTOR, SLC22A12, TTC9, APOD, ATG14, SLC37A3, EML5, NFIB, SKA2, ATP2B4, KLF4, DGKI, CD2, SLC52A3, FGFR1, GPLD1, H1-2, SCIN, CREBL2, GSN, LRPPRC, SPTBN4, OXT, ATG9A, PIK3R3, AFP, OR1Q1, NR1D1, PHPT1, UTS2, SLC25A25, DCAF17, S100A8, IFT43, DBX1, SLC44A2, METRN, SOX11, FEZF2, PICALM, CHRD, GABRA4, VEGFD, CCL3L1, HDAC4, PFKP, ARID4A, KPNA3, TRPC7, DNAJC3, SLIT2, EPS8, CAST, PKM, COL28A1, NEK11, BCL3, RGPD8, BLOC1S6, GSTP1, KCNA4, SNX1, RRM2, ITPR1, BAX, PLXND1, SCN9A, SLC25A11, HFE, SMAD4, CD28, SLC26A4, JUP, SPPL2B, CD207, GRM2, FES, CYFIP1, ACAA2, CPT2, GPR87, CCL2, NIPBL, ZC3H12D, CALR, NPSR1, OBSCN, BCAN, STX1A, CYP51A1, SH3TC2, CENPP, RAF1, AP1G1, SMOC2, ERRFI1, KLK5, GNB1, ARHGAP32, F11R, FKBP1B, EPHA2, BAP1, SLITRK5, UBA1, KPNA4, AUTS2, APOLD1, PRKAA1, HLA-DQB1, LGALS3, AQP1, PAQR5, BGLAP, SYT3, PSMA3, MEGF8, HES5, GPR143, DRD1, PSME1, HAGH, TRIP6, DHODH, TMOD2, LRP6, TNPO3, CHN1, PLCG1, RAC2, TSC1, OCLN, SYCP1, IRAK4, BPIFA1, MED23, HSPD1, TBCD, IFT88, PIP5K1C, VPS50, H4C3, PSMA8, AATF, NAMPT, PARP16, COL13A1, AP3B1, GCG, SIRT1, VTN, JUNB, SRC, PKIA, PDGFRB, B9D2, ZFP36L1, MYOCD, SGF29, FETUB, MAGED1, SMARCD3, FGF7, SBDS, GHDC, TTYH2, ASF1A, EIF5A2, PLAUR, DOCK1, TAF1, SMG1, F2R, DSC3, SLC22A2, GRK4, TPH2, NR5A2, SCN3B, TBX3, RAD51, ATF4, ELMO2, TNPO1, F7, IDH2, NKX2-5, RNF26, HYAL1, NFE2L2, GATA1, DCAF1, IFNA14, ALOX5, JAML, ADARB1, PKHD1, GLI3, PCBP2, DUOXA1, CLIC4, GNAI2, MIF, SNPH, BDKRB1, VIPR1, CAPRIN1, VAMP4, PRLR, PDX1, BBC3, NRF1, VPS4B, RFX4, MSH4, PSMB1, IFT25, ADCY10, EDN2, PSMD10, FABP1, RPL3L, GAA, PAK3, TRIB3, MRPL12, C2CD4C, MT3, JMJD7-PLA2G4B, VEGFB, PTGER3, PCNT, DAZL, CSF1, PDE9A, PSMB4, DGKQ, ATF6, SNF8, ATP6V0D2, TJP1, LCE3C, RIMS2, NEK7, OASL, NOTO, NDUFS3, TST, NPC1, CSRNP1, MED14, HRG, TBC1D10C, MAPK3, IRS2, CSF2, NR1I2, MRI1, CLIC6, BLK, HCST, KIFC1, KCNJ14, OGG1, UBQLN1, OGT, PPP4C, PTPMT1, TCAF2, CCL15, PHACTR4, ADORA3, SYT16, SNAI2, COX4I2, BCLAF1, DCLK2, OR6N2, SLC45A2, SFRP4, AVPR2, CLEC4A, PALB2, CR1, CARMIL2, ADA, RPA2, OR8H3, THOP1, STAR, ST3GAL3, RPA3, OPA1, SLC1A1, JAK3, MAPK8IP3, KLHL30, GIGYF2, TRIM77, MED4, IFNK, PF4, MAST2, DVL2, PFKFB3, CACNA1B, GTF2IRD2B, CYP7B1, UBE2D2, ADAMTS1, SESN2, MYO7A, DAB2, GPC3, MAPK10, IL10, PAWR, KMT2A, FZD2, GATA3, COASY, AXIN2, APC, HK3, MCRS1, HAUS5, ETV2, KLHL7, MAGEL2, NRCAM, ARSL, SLC1A3, BHLHA15, APOA1, CDKN2A, NXPH3, SERINC4, JAG1, TRAF2, MAPK8IP2, SPAST, WASHC2C, CD19, PLK4, CDKN1B, RDX, GALNT12, ASXL1, SGMS2, SCAND3, MBOAT7, DPYD, CD244, HDAC1, GRIN1, PTPN23, SLC22A1, SPTLC2, RAD23B, FXYD7, MAGOH, KCNA5, TRAP1, FNBP1L, PIGP, TEK, DDX11, IL15, NUP93, AKR1C1, MYOZ1, RUNX1, FAM162A, NUP133, GRHPR, NRG2, ADH7, PTK2B, FEZ1, SLC4A7, H3-3B, HSP90B1, KIF4B, APLP2, CEBPA, LXN, NOS1, UQCC2, RPS26, PKD1, CNNM4, PRKCQ, KRT13, CDC42, C1QL2, GHRL, FGF16, TAOK2, PTPN5, APOA5, ANK1, KDM1A, TERF1, MFN2, KIF26B, YWHAH, ACSF3, ORAI3, ZBTB17, IFNB1, SLC22A4, HSPA1L, PYDC1, TFF1, PFN3, SHC1, CTDSPL2, IQSEC3, PREX1, ANXA6, MSL2, PDK1, PRKCZ, CHRNB3, CXCL16, NIPAL1, APP, TPTE, FGF13, CLRN1, OTUB2, HAVCR2, KLHL20, MAP3K7CL, SOSTDC1, H2AC14, DCTN2, TMEM17, PTGFR, ADAMTSL4, OR5AN1, RCAN1, IL11, UGT1A6, PLA2G4D, TSPAN1, UCP2, IL36RN, NLRC4, SMAD5, ACOD1, PINK1, MCOLN1, PRIM1, CIAO1, NRG1, IPO9, FOXM1, PLGRKT, LPL, TBC1D14, NCBP2L, GBA1, NPR1, WNT3A, SGO2, SH2D1B, CHRAC1, SLC27A6, EFNB2, DHRS7C, SF1, PSMB2, ARHGAP35, MPHOSPH10, RAP1A, TWIST1, PTN, CLDN4, APAF1, DIS3, MNT, GALNS, ATP1A1, LMAN1, GABRP, TRIAP1, CHRND, ACVR1, HK2, WASF3, F2RL2, WNT5A, ITGAX, INSIG1, INPP5J, FMNL1, CNGA4, FRRS1, NDUFB6, CALCA, ABCC9, SETX, ADD1, FLT1, PSMD13, JAK2, TICRR, TP73, EGR2, IL18R1, PRKRA, PPP2R5D, PCSK9, SAMSN1, AKIRIN2, PDXP, SLC22A3, KCNT1, PARM1, CUL2, RAB11B, MRPS7, SIX2, H3C1, CCK, NR2F2, DGKD, EMP2, BRINP2, CAPRIN2, DLX1, GPER1, NECTIN3, RAB29, UCP3, ALDH6A1, HTR5A, ENG, PLXNA2, OS9, PGM5, BLNK, CHAC2, SIAH2, MAL, CHRNA6, MAN1A1, HTR2A, MYBPC3, UGT1A1, RPL35, GRB2, BCL2, TBC1D9, GMFG, CENPO, LRSAM1, HCLS1, PODN, PCED1A, RTN4R, STOM, ZFPM1, TOB2, ZNF773, CD27, NDRG2, GPC5, WWTR1, ICAM1, UMOD, TPR, SKIL, DDX53, RPL26, METTL23, EPHA3, ABCC2, IPO5, P2RX7, ZNF622, PLK2, BMPR2, UTS2R, KLF2, SNX4, DAB2IP, SEMA3C, FGG, NEIL2, RBFOX2, PLA2G4B, IMMP1L, SSR2, TNKS2, RFWD3, MYH6, SRP14, TCTN1, FCGR1A, DCLRE1B, PDCD1, MAPT, PML, BECN1, NKX3-1, COPS2, PARP1, RNASE6, GNAT3, PIK3C3, CDC20, EGR1, ST8SIA4, STX4, SHANK1, PDE7B, CAB39, CTSL, ARFGEF2, B4GALT1, SH3RF2, PHOX2B, WDR81, CFAP74, ATP1A3, HS1BP3, ATP2A1, SHCBP1L, MAP3K9, MYO1C, RB1, UGT1A7, KRT33A, CHRNA2, SNX5, PRKACA, HAUS6, TFAP2C, DPM3, BLOC1S5, CXCL12, TACR1, SAMTOR, MMP9, ATL2, CUL5, PPFIA3, GDF6, GSS, TTC21B, ACVR2B, TH, UBASH3B, MGMT, MNS1, FZD5, ATP5F1E, HAUS2, UQCRHL, MYH7, ISL1, HSPA6, HERC5, SCRIB, KANSL2, ONECUT2, KRTAP12-4, SYT8, PSMB6, TUBE1, POLR1E, DLL1, KCND1, MDFIC, H1-1, IL34, CEP295, IRAK1, OR5A1, SLC31A2, PUS1, RFLNA, HORMAD1, IGF1R, GAS2L1, INSL3, SENP1, PENK, MRPL13, MAP1LC3B2, DEUP1, GJA5, HSP90AA1, FGF10, CNOT1, NR2F6, ITGB2, SUOX, PDCL3, TP53INP1, CORO2A, ITGB1, EPO, RPF1, EGF, PDE8B, CNTN2, SLC7A4, MAP3K5, MBOAT2, STRAP, ALG10, SLC25A20, CADM3, NPPA, HAUS1, UBE2L6, HSD17B12, NUP160, RFFL, MAPK12, CABYR, TRAF6, ERI1, TGOLN2, FOXI1, PRPF4, SBNO2, SHH, WDR82, CD80, SOX2, HAAO, PRDX5, AHR, RAB11A, DDIT4, HES3, TULP2, CLEC5A, CEP120, EPM2A, ZC4H2, HMGN3, TSPAN17, PDE11A, TPX2, MNAT1, KDR, RNF180, NPR3, CACNA1D, SEMG1, OGDH, PPP6R3, MC2R, PPARG, GART, SLC4A5, FTO, DDX10, NME3, CHD1L, MAP2K5, DDX56, IKBKG, CCNQ, RNF167, TGFB2, PDLIM2, NCR1, EPB41L5, RPL37A, NRP1, PDCD6, CLVS2, RNF123, OR2V1, CACNG3, FUT6, UBC, UHMK1, MED30, GAP43, ANAPC15, CRISP1, PHAX, MCL1, P2RY12, BCL2A1, ABCG2, EPHA5, TLR9, PMAIP1, ERCC6, H2AB3, KLHL32, GDF2, MRE11, SIX4, FRMD7, NPPB, PSMC3, AMFR, METTL2A, SFRP5, SWI5, GLI2, ATF2, KCNK1, AKT1, BAG3, ROCK2, SP100, FYN, CCT6B, SEMA4G, KITLG, RILP, SYTL5, ARRB1, HBZ, SLC12A4, MRPL28, RAD51C, MYBPC2, NSD3, CBX1, ZNF571, SLC46A1, CHEK2, KAT2B, PCDH9, HLA-DRB1, B4GALNT4, DOT1L, AMOT, NCKAP1L, TACSTD2, CLU, MTERF4, SMAP2, ATRN, RHOA, NDEL1, KLF5, RAP1GAP, TMPRSS3, CTNNBL1, MEIS2, ADIPOR2, PPP2R5C, AVP, MRPL34, IMMT, ARR3, VPS53, UQCRH, TECR, MAP1A, FCGR3A, ATXN3, SLC6A3, GZMB, MYOG, ZCCHC17, HNRNPK, OR10K1, NPAS4, DSN1, PRKN, CTC1, RPS6KA2, SLC4A4, VAV3, CSK, JCHAIN, HOXD9, BBS1, ENTPD1, GNPAT, PIK3CG, P2RX1, ROBO4, FAS, BDKRB2, ITGA3, SOX21, LYN, TFIP11, DLG4, SRPK3, DNAAF4, OR8B4, VEGFA, CUL9, FLNB, EVI5, EGFLAM, MEFV, PRKACB, EIF2B2, NPC2, CD14, PRSS55, SMC3, BRCA1
Column: pone.0200003.s006.txt--Unnamed_151

Genes (988): IFI27, GSK3B, TNNC1, CACNG4, PTPRA, TC2N, WFDC1, DENND2D, HSD3B2, MORC3, CREB3, PSME1, RASA3, OSMR, CDX2, RAF1, PPP1R9A, PRPF4, THBS4, OTUD5, SYNE3, SLU7, HERC6, HLX, TNFRSF21, HLA-DRB5, IARS1, PIK3R3, SPHK1, IFT80, KCNJ13, DEFA1, PNPT1, TPCN2, CHST9, GHR, TGFB2, GSTO1, TNFSF4, RPL8, RAB29, SYBU, GP6, SLC1A5, FAM170B, SAMHD1, NTSR1, BRAF, TRMT1, ALG9, DIXDC1, PPT1, KCNJ15, HDAC7, GATA1, DLL1, TNFRSF9, CLEC4E, TRMT6, LMNB1, BCAS2, DUSP4, FABP1, PPARA, ECE1, OR9G4, TPM2, EPHX2, GRIN2A, MYOCD, KRTAP3-2, OCM2, PDCD1LG2, PBX2, RAB3D, EPC2, SNCB, MTHFD2, CFLAR, RAB11A, TNFRSF14, POLR3E, SLC25A24, BMP5, EIF2S1, ADAMTS3, APP, FES, SRP14, MLEC, HSPA5, MYO1C, P2RX1, GFI1, MEF2D, CAPG, KRTAP6-3, RPL4, GAS6, DPP8, COPE, TLR4, VIP, CANT1, HUS1, SHPK, SMC6, SKP1, MAP3K10, BEND3, FANCI, RGS20, TBC1D10B, TDRD1, NUP37, SLC25A23, TPO, ROBO1, GRB10, SYT16, CADPS2, EXO5, RBPMS, HSD11B2, KERA, KRT6C, ACTN1, SLC4A9, TNFRSF11A, CD2AP, RNF113B, PIK3R2, IPMK, CXCL2, IFT122, PRKCE, SEC61B, EDN1, HIP1, CHD4, CELA1, CRHR1, PDGFRA, BST2, DYNC1I1, CXCL8, EGR2, STRAP, IFNG, CRYGB, SLC1A6, BDNF, RNF114, CHCHD10, CTTN, MYO1B, ADGRL3, HES5, MX2, MTMR2, SLC22A7, LRPPRC, PGK2, RGMA, TAF1B, ITGA8, GPAM, RPL27, E2F1, KCNE1, ADCY7, STRADB, GPX2, OR1J1, UCN, ZNF85, SOST, ORM2, RNF185, SYNE1, PYDC2, ATOH1, SIDT2, PCGF6, MEF2C, WWTR1, AKR1E2, PDS5A, FRMD7, DLC1, CRK, APBB2, IFNA5, ELAC1, DRGX, CLIC4, NEDD4, PMAIP1, ZGLP1, CCNT1, SIRPA, PTGER2, ARHGAP35, SNX12, HCN1, HBEGF, CEP290, WRAP73, PLA2G10, EHD3, DKK1, SLC30A8, MOCS2, CD24, SPC25, HSF1, CDKN1B, CYTL1, TLR10, MUC15, MED14, TRIM21, ALX1, RBM8A, SCP2, ALG14, MRPS11, SFRP2, CCT8, RHOD, DNMT1, ZNF589, SLC26A8, H1-10, ILKAP, CFH, CASP8AP2, PRKRA, EPOR, MBIP, SNX8, TH, SLC29A1, MRPL27, GAPDHS, BMP2, CFL1, LAMA2, MACROH2A1, ELAC2, PIWIL2, MSR1, PDF, EIF5AL1, COPRS, NAE1, STX7, IL13, MTM1, ABL1, MAP4K2, ERCC1, GRHL1, TTC3, CCL3L3, PYGO2, TTF1, ZCCHC9, AHNAK2, ERBB2, C2, ATP2A1, PLEKHF1, HBB, HLA-DPB1, SOX1, SLC25A12, GDI2, RAD23B, HLA-DPA1, FANCL, CLVS1, RUNX3, TBC1D5, B2M, TRPC6, URI1, SUCLA2, ASF1B, RNF112, JUP, GFPT1, BOP1, NLGN1, TOP2B, BPNT1, DEFB4A, CHUK, ST8SIA6, CNTN4, BATF, ABHD10, RBM28, FBLN1, CA5B, HPRT1, ATP2B1, CDC42SE1, PRKCH, PCCA, H2BC21, HNF4A, ATRX, BMPR2, NDFIP1, NPHS1, MSTN, KLRC4-KLRK1, UQCRH, TRMT10A, PFAS, PIH1D1, MOS, EHHADH, CALCOCO1, VAMP7, BTBD17, ITSN2, PLXNB1, RHOB, SLC38A3, EIF4A3, KDM1A, OSGEP, VPS18, LGR5, PAX3, GTPBP10, SEC24D, LAMA3, TNIP1, CHMP2B, IGF2, HERC5, CACNA1D, CD53, RC3H1, CCN1, SNAP25, UBA7, MATN2, LAMB2, EIF4E2, PLXNA3, PPFIA1, NDUFS1, SLC16A1, GRIN3B, SERPINB10, SLC7A2, STX11, CCL19, TRIM32, STX3, C8A, COL1A1, ATP4A, TAOK2, FBXW4, SPTBN1, ZFP36L1, CORO1C, SUPT6H, CXCL12, CASQ1, CHAT, TRAPPC2L, PPP1R9B, NOMO2, SFXN4, HSPBP1, CRHR2, SUN2, RPL5, KCNQ1, ATP5PD, NFE2L2, SPIRE2, CD96, AKR1D1, AGTR2, SRPRB, PDGFRL, RDH10, ELK1, RALA, CEP72, HFE, TACR1, PHF1, TGFBR1, LIF, PIBF1, GRIN3A, KCNE3, SYTL4, NGFR, CARMIL1, BLOC1S5, PIAS2, NR1H4, DNAH1, ANXA2, GRIA1, DCXR, ARHGAP33, NTRK1, MAGI2, POLR3A, RHNO1, TDG, CHST12, NLRC3, FOLR1, KPNA5, UQCRC1, SIDT1, ARHGEF5, EGFR, TGFBR2, RUVBL1, DNAH11, DEFB107B, CAD, MTDH, FBXO31, PDCD5, CEACAM5, OR2H2, HTR5A, PIGB, KCNIP2, PTPN1, NHEJ1, MIEF1, BUB1, TACC1, PSMD4, FIGN, FERMT2, RAC1, SRD5A1, TMPRSS9, TIAM1, MAP4K3, ZWINT, P3H1, IPO8, MYO1E, CHP2, OR7D2, DNAAF4, UVRAG, USP33, FOXO3, ATP6V0D1, RPH3AL, AR, NTRK3, PRKACA, PSMB3, GNAT1, ARL13B, FOS, TP73, CPNE5, CYFIP1, PSMB9, PDK2, PPARG, SYNRG, ANAPC5, HTT, SOX10, UBR5, ACVR1, DDIT3, CHEK1, CSRP3, KIFAP3, SERPINA7, KATNB1, RAD17, OR5H15, PSG7, HIKESHI, HCN4, SH3D19, CCL11, PTGDS, CX3CL1, DCX, WEE2, KCNK1, HOXB8, SCD, KRAS, ERN1, DIABLO, UCN3, AXIN1, ATP5PO, MRTO4, SFTPD, APOA2, PARVA, CHMP6, ITCH, NLRP6, STK4, RASL10B, POLR2F, SLC39A7, WEE1, KCND2, PIP5K1C, SLC9A6, BAK1, AKT1, RHO, PSEN1, TNFSF12, GSTP1, RFLNB, ALOX12, IFNK, CD300A, P2RY1, LGR4, OVGP1, DTWD2, AMDHD1, RBBP6, INPP5D, P2RX4, VDAC2, ADAMTS1, SCLT1, CASP4, DPP4, TRABD2A, FNBP1L, IFNA14, DDX56, SMC1A, LRRK2, TMOD2, SMAD3, PKMYT1, ZBTB1, RPL10A, SNAPIN, C6orf15, DRD4, SYCE3, PRMT8, CDK1, FADD, BRMS1, STMN3, NKX2-5, ERBB4, KAT2A, MUL1, HCLS1, MEF2A, MAPK14, PARD6G, ZP3, SLC26A3, SLC31A2, PSME3, TRH, TESC, SEMA5A, GRHL2, ADIG, SLC30A3, TSPY1, GFER, TULP1, PDIA2, PLEC, CDHR2, PHOSPHO1, PKM, MYH10, SIN3B, SKAP2, CCL2, RTP2, FGF5, GNL3, NLE1, RC3H2, USP54, EGLN2, DHPS, CREB1, CYLD, SYNJ1, DDX6, DIAPH1, LPIN3, MACF1, HIPK2, ACTN2, GSX1, ITGAV, MRPS33, NRAS, SYNGR4, SLC1A4, KRTAP19-6, H3C6, ADRA1B, FLOT1, DHFR2, GTF3C6, GTF3C4, PFDN1, HOXB6, GALK1, KNCN, CDC27, PLCG2, OR52E2, RNF4, LTB, APC2, NAP1L1, KLHL10, AKAP5, PAK5, MRE11, SLC6A2, WDR19, CCR2, GRB2, AP3B2, KLK2, SLC39A3, AKAP13, MMD, ADIPOR1, OR2T8, GIP, AP2A1, FOXF1, GNAO1, HMGCR, EIF2AK1, AVPR1A, CLU, AURKA, BIRC2, MCC, TP63, SSTR1, PIGV, CTR9, AK2, OR10G2, CENPF, RPL37A, ECI1, KIF2C, NES, NOD2, RARB, CDK9, SOD2, EIF2AK3, ACAD8, DRD3, ESR1, SAA1, SLC44A2, LHB, ANXA8, RXRA, SLC6A6, PRKACG, PEX13, HMGN1, UBE2R2, OCRL, LAG3, TSC2, NRXN3, RIMS2, UNC13B, UBE2O, SFPQ, CPLX3, OPRM1, KRT9, SPINK13, FLII, EYA1, SUPT16H, SCGB1A1, C3AR1, OBSL1, ITPR2, ATP6V0D2, BMX, CRH, USP17L2, MAPK15, HTRA2, SLC5A5, TMOD4, NANOS3, CCL22, PVR, CERS4, SOCS7, SERPINC1, MAPK13, DNAH3, CCR7, IDO1, TWF2, PAK2, STK33, EXOC4, FGD5, FZR1, PRKCD, KCNN4, BACE1, PGF, FTL, CLDN14, CPAMD8, TNFRSF18, HTR6, BCL2L1, HPX, MEGF9, BCL11B, GJB1, ARL1, GDF7, MYBL2, OR4S1, MCM7, HLA-DQB1, LOC102724197, RYR2, RAD54B, APPBP2, ADCY6, PHKG1, DPYS, RASGRP2, CFTR, NOBOX, OLFM3, ADCY4, PLEKHO1, KRT71, FOXP3, CAV1, MLLT1, ANXA1, SRSF2, DYNLL1, ADIPOQ, GRIK3, PRAF2, BPI, IL5RA, RPS4Y1, ITPRIP, IRAK3, ICAM1, GJB3, RELB, CDK17, TRIM67, RNF166, COL18A1, STK36, BCAP31, ADRA2A, H2AC6, PADI2, ID2, MAPKAP1, CD55, CUL3, PFKP, PLCXD3, PF4V1, ADCYAP1, GHRHR, RRAGA, JUN, COX6B2, AKAP6, GALNT5, LOXL2, NFE2L3, CASP8, TOM1, FBXO7, FOXC2, HPS4, IL24, FLVCR1, ATR, MATK, TMEM131L, SCNN1B, DRP2, RPA1, DNM2, TIA1, FOSL2, ATP2B4, ONECUT2, SSR3, NUDT14, OSR2, CDT1, MGARP, THBS1, BMPR1A, DMD, CAPN3, TNFSF18, DRD2, AMIGO1, BAX, CNGA1, TAF4, KMT2E, NDUFS4, CASP5, SIRT1, TRPV4, MYADM, FOXN1, SYP, CALR, NCK2, B3GAT2, TLR8, ITGAM, ANXA6, CLIP3, ARHGAP17, PROK2, PLA2G1B, PARP2, ARRB1, CHRM4, DCAKD, NOS3, GPER1, PPARGC1A, P4HB, COX6B1, H4C14, TGM1, ITIH3, ARSK, NME4, FRK, HSPA1A, SH2B1, ENPP1, ANKRD1, KCNMA1, GBP1, BCL2, ARIH1, IGF2R, ELL, C1GALT1C1, FGG, OLFM1, TEK, CNTF, HSD17B14, RAPGEF1, TMEM161A, KIF13B, STX1A, LIPC, DUSP6, CEP164, SPRED1, C4B, SORBS1, RPL13, ANO6, SEPSECS, NLGN2, IL18BP, SDCBP, MAP2K5, CSF1R, CTSK, CEP57L1, CD74, ANK3, PAK1, INSR, H3C14, TMEM163, WBP11, AVPR1B, GRM3, DRAM2, NDUFA6, NASP, PTEN, KCNG4, CRADD, PKD1, HRAS, SHC1, TMEM67, TXK, TXNDC8, IL19, PSMD5, CXCL13, TOMM20L, SETD3, PPARGC1B, CRYL1, PPM1L, RPS27A, OPN5, NPBWR2, SRPX2, SDC4, CCDC88A, CD44, MSX1, ATP2B2, RPL38, FBN2, EPO, KRT18, MT3, PRPF39, PTGS2, PADI4, PIK3CA, SACK1D, GHRL, CYFIP2, PAN3, ANK1, TRPV5, SRSF11, RABEP2, RHBDF1, PHIP, SCN1A, FLRT3, GDF5, AP1M2, AMY1A, WIPF3, CEBPD, FGFR1OP2, LCP2, KCNJ3, KDM4B, TP53INP1, EPHA7, DDX51
Column: pone.0200003.s006.txt--Unnamed_152

Genes (974): XIAP, EIF2B1, FOLH1, ROPN1B, NME6, RAB27B, CIAPIN1, FGF1, WARS2, NUP42, TGFB1I1, CTCF, MUC20, RAMP2, RAB23, TNNC1, SLC24A3, ATP6V1H, ATG4B, HSF1, NT5C1B, RAD54L, TRIM11, KEAP1, TENT4B, RAPGEF3, STAR, MAPT, STX4, CD151, IL6, EIF6, MOCS2, DSCAML1, STAT5A, MAPK8, LAMP2, SAP18, PARVB, CROT, PLRG1, RPL14, BRK1, HAUS2, OPRM1, SEC13, CSF1, ANXA5, TSFM, NF2, APBB2, PPM1B, DHX58, PAQR3, OPN5, DOCK8, AP1B1, ZDHHC6, MEX3D, PDE4D, S100A1, MIS18BP1, NPPB, KIF26A, CD44, BAX, CCL4, SASH1, MAJIN, ABCB9, LPIN3, NPY2R, GEMIN5, ZBED3, PFN1, PEX7, AP2A2, PRDX6, BLOC1S1, DUOX1, TGFB3, GRIN3B, PTPRO, DRD2, MRPL11, MTM1, PGAP1, NOD2, LPAR1, PTK2B, UBE4B, ITPR2, MIEF1, SUMO1, BBS5, RAD21L1, MMP13, PSMC3, DCHS1, RPS11, PSMF1, IL18R1, ITIH6, BUB1B, POLR2G, MYB, AQP9, ATR, MED8, PIK3C3, OR10A4, ARHGEF16, SMO, NCF2, NDUFB7, CDC42, NFKB2, ERG, CLEC3B, CCL5, IL4R, TATDN2, SHOX2, RPL35, TICAM2, CYBA, LLGL2, HRG, CACTIN, PRKD2, TAF9B, MAEA, RIPPLY2, GNS, SNCG, BCL9L, ELOVL6, MIEN1, DDX25, CPLANE2, HSP90AA1, PPP5C, FOXL2, MEI1, FGFR3, DRD1, CHRNB2, CHRM3, A4GALT, TLR7, RHEB, PFKL, SLAMF1, TLE1, TMEM185A, MT3, CERS2, SOS1, DSPP, CALCB, ATP5F1D, APOE, SULF1, UBQLN2, LINGO4, SCX, ITGAV, GNGT2, DCTN3, RAB3GAP1, H4C3, PSMD8, SPX, ETV1, CELA3B, TP73, OR4A5, LPXN, PTH, CYP19A1, C2CD3, DUSP11, MRPS7, ANGPT4, RNF19A, DNM2, NDUFAF1, HTR3D, FBXW7, KLHDC3, RDX, OR2C1, KIRREL1, MEIS1, ACTN1, SMYD3, MIP, NR2F2, INHBA, POFUT2, GPR52, GATA1, SHTN1, IFT74, ERCC8, GRIN1, ANPEP, FLCN, TNFSF4, EGR3, EIF4A3, USP48, GINS2, CDH18, UBB, MCOLN2, RAG1, RPS19, C15orf62, SLC18A1, SOX18, CYP1A2, UPK2, MRPL40, ANG, FBXO38, PTP4A1, CFD, NGEF, GAP43, RPL18, SPTBN1, BHLHA15, CPE, ARHGEF5, GSDMD, TENM1, ADRA1A, ZFPM2, AP3D1, ASS1, TSPO, KLHL5, CTSC, ABCA2, TUSC3, PHACTR2, RBCK1, CSNK1E, AGO4, RSPH9, BDKRB1, N4BP1, ITGA5, HLF, KASH5, TIMP2, WNT1, NDN, PIK3R2, PCBP2, AGO1, PRKACB, TMOD2, ICA1, ITGAX, NPC1, MTOR, H3C8, REN, NOA1, EI24, CRKL, SHMT1, UGT1A8, CLEC7A, COA3, PSEN1, CHMP4C, ITCH, MBTPS1, TTN, AGPS, AGBL5, POLR3G, TNFSF18, SLC9A9, BCDIN3D, RP9, FOXJ2, SLC26A1, OR13C2, CDC16, TACR3, ASB1, IL15, DEFB121, HMGB2, SLC23A2, BCAS3, WIPI2, SPAG9, PLA2G2A, MGAT1, FDX1, FOXM1, PEMT, TFDP1, PDCL3, PLCL2, SHCBP1, IL5RA, CCDC66, HNRNPK, FBXO43, TRIM68, COMT, MRPL18, CRHR1, MED21, FFAR4, FGB, RBP1, WNT3A, GPSM1, SLC27A3, ZDHHC7, ADGRE2, RCAN3, ARL6IP5, SNCA, GLS, SYT2, CDC37, TONSL, PSAP, CEP120, HBD, FRZB, RAC2, PEX2, COX6B2, ATXN3, ATF4, SPINK4, OSBPL5, RXRA, GPAM, FGF16, MSN, GJC2, PRKG2, SLC25A5, PINK1, ZNF708, AAK1, LRP6, PTN, MRI1, NUP54, CDKN1B, PIWIL1, DNAAF1, PTPRC, HEY2, BPNT2, PFKFB3, TSEN2, MXD1, RUNDC3A, ATRAID, MTR, SLC25A35, CHRNG, SCN3A, BANK1, GJA1, PAK2, BMPR2, TGFA, CNOT9, TRPM6, SEC61G, ATP1A3, DUSP18, KIF2A, PYDC2, P2RX7, CD28, SLC48A1, TEAD4, NAV2, FRG1, SHPK, ABCC3, NPFFR1, PRDX2, LPA, CLASP1, ARRB2, FANCA, RIC8A, HPS4, INSIG1, DDX20, METTL3, TAF9, ACKR3, AVP, KIF5B, CD24, SLIT2, TNFRSF1B, NLGN1, H1-4, NPPA, DCP1B, CSRNP1, RHOC, PYCARD, ATP1B3, SCN10A, OSBPL9, SLC32A1, DCX, FUS, PPARGC1A, CXCR3, CXCL13, OLFM3, SIRT6, LEF1, VPS54, CD109, PSMC4, B3GNT3, MRPL48, HMGB1, RGS11, FKBP5, CCR5, NPTN, MID1IP1, TOMM7, MEF2C, PSMB9, SH3KBP1, MYH6, GPHRB, PRKCE, PCNA, DMAP1, DGKA, ARFGEF1, GNG5, SFPQ, PSMB10, GGPS1, SFRP2, SSTR1, C1QBP, H3C1, PRKACA, ESR2, INPP5E, PPT1, TNFRSF8, HAS2, CHRNA10, MAPK12, CSF2, SORBS1, PLOD3, PSME2, FOXS1, GIPC1, RPL5, ERAP1, NIPAL2, RGS12, PLK4, WNT4, PTPN22, RAB29, SLC6A20, EPYC, CRHR2, USH2A, ACOD1, RRM2B, ATOH8, HTR7, HOXB1, CYTL1, SIPA1, SLC46A1, ECPAS, SCYL2, EPPIN, FBXW8, VCAM1, NTRK2, MTX3, CEP57, AIPL1, S100A10, PPP1R9A, NDEL1, RNASEL, AZU1, NTAN1, NOL3, COA6, PHOX2B, PPARG, PCBD1, MT1F, SSR4, PRSS38, TLK2, RALB, BMP2, LTA, RHOH, UBL5, CTNNA2, PSENEN, SLURP1, PGS1, MTA1, ACVR1, MYADM, RBM14, MED1, DMXL2, VEGFC, DDX5, SLC25A25, MIDN, BRAF, OXER1, OR52J3, SLC2A4, RB1, IL33R, ASPN, SOD1, COX4I2, TNFAIP3, GRHL2, MLH1, CENPM, PTPN6, PID1, PPP1R3B, PTCH1, DNAJC3, SCGB3A2, SP3, TK1, CALR, HPCA, DLG1, EFTUD2, EGLN1, REST, GRM4, PCBP4, HIC2, GAD1, CD274, PFKP, H2BW1, PAQR5, MAP7, FERMT1, BLOC1S6, RBP4, IGFBP5, VASN, SMURF1, LGALS9, ITPKA, HSD17B14, CLC, NKX2-5, TF, ADIPOQ, SYT5, DIS3L2, PLA2G15, PSMA2, SERPINF2, DDX6, TNFRSF19, WAS, FSCN1, GNAT2, SIRT2, FGF20, RIPOR2, EIF2D, ATG5, PRKCSH, PLA2G6, GABRR2, ARSJ, MED15, RNF2, MYH10, PPP1CB, SLC3A1, THY1, EPGN, MRPS10, IL1A, ECI2, MEFV, SLC39A3, CBLB, ITGA3, LANCL3, KLK11, PTK2, TRPM4, NUP98, OR4C16, UCP3, PPP1R12A, NUP58, CDC20, CACNB1, E2F4, PIN1, GMFG, TNF, IL4, OPN3, NRG1, GAPDH, SIRT1, OR6A2, CIRSR, CACNB3, WDR81, EMG1, ALAD, MBNL1, PYDC1, PMAIP1, PAX2, ARL6IP1, SLC25A37, SAG, OTOA, PSMB3, RINL, SIDT2, ACVR2A, LDB2, RB1CC1, KIF3A, PELI1, MAPK3, KRTAP2-4, SELP, ZC3H12A, YWHAZ, CCDC88A, DYNLT1, EYA2, DAPK3, CHRNB1, PAFAH1B1, ADIPOR1, P2RY12, HSD11B2, VDAC1, FAS, KATNA1, KCNJ16, GLI3, FBXO31, STEAP2, CNTNAP1, ANKRD10, MAPK1, TESC, MBL2, FKBP6, UBA52, LHCGR, TBX3, FUT4, REXO2, MCOLN1, NUP133, GPC3, ARHGAP5, RFX2, KCNA5, GNAQ, SERPINA9, POLR2B, TSSK2, TADA1, PTPRK, CMKLR2, TAB2, CBFA2T2, LAT, DNMT3B, SCAF8, PRKAA1, MCM3AP, DVL1, GPLD1, RPL11, PLCB1, CDS1, GNB4, MAP1LC3A, IL18, FGF14, MOAP1, SYT11, GALNT11, TRPC5, EMP2, RNF175, HSP90AB1, RAB39B, TENM4, TAS2R14, DNAJC2, SOCS5, CLSTN2, NOS1, PIAS1, FLNA, STMN1, COLQ, RAC1, GM2A, TOMM70, CASP3, RPL22, MELK, SCN4B, HERC2, PSMD10, TYR, SLAMF6, DAB2IP, PIP, SP100, BAIAP2, DTNBP1, HRH1, PPP2R1A, RFX3, RAB8A, SCN8A, CD46, CD2AP, ATP4A, TUBGCP2, AP2S1, GABRB1, E2F7, NYX, ALOX15B, CCL11, TSPAN2, GAB2, LYN, ZMAT2, NEDD4, TIMM50, CLDN4, RPS5, IKBKG, CARTPT, OGT, TBC1D9, IFNK, HASPIN, NOD1, TRNT1, HYAL2, STC2, JUNB, HTR2A, INCENP, DCXR, TSG101, ITGB1BP1, SLC6A1, FGF2, APOC3, FBXO5, FGF18, SFN, GSK3A, DACT3, RPL30, LOC102724197, KIF18A, CRB1, HOXA3, DOC2A, HNF4A, CNGA1, KANK3, SNAPIN, PRDM14, SEH1L, SRGAP2, SLC9A1, CR1, STAT4, VAMP7, ANAPC16, HSPD1, P2RX2, EPHA7, ASB2, KCNA1, NSMCE2, CAV2, BMI1, ATP6V0C, FKBP1B, RC3H1, UHRF2, RHOXF1, CPNE1, RAB11A, MAPK7, ANAPC7, NBN, UBE2A, PRDM6, UGT1A1, DRAXIN, KPNA7, NR4A3, EHMT2, NPM2, MAP2K6, SRGN, LSM10, MYD88, GATA5, SYT7, CCDC88B, PSMB7, NUMA1, HTRA1, EPOR, MTMR2, REEP2, EGFL6, SCN1B, APOOL, AP1AR, MTA2, HDAC8, SAA1, CTNNB1, ENO1, NEDD9, KCNH2, STAT5B, GCLC, BAD, TLR3, IQGAP1, GPR132, KCNT1, BUB3, MAD2L1BP, GADD45B, HLA-DRA, USP19, PRKCD, CDCA5, PCP4, IL1B, STIL, CHRNA2, EDN1, POLE2, HBA1, NDUFS3, CRB2, KRT8, KIFAP3, USO1, PREX2, WNK1, CCN1, OPA1, AGTR2, BSG, CRHBP, MBTPS2, AKAP1, OTOR, COL6A1, VAX1, NOTCH1, CYP2E1, OR6S1, TUBA4A, KCNK12, THPO, H2AC4, IRS1, NEDD4L, ADIRF, SCGB1A1, CX3CL1, CRTC2, SLC11A1, BLVRB, PLA2G4A, PPCS, TAF4B, ITGA1, HOMER2, KRT27, MYOCD, ELAC2, SNRK, SSTR4, IGF1, PSMB8, STK38, ST3GAL6, RBMS3, H2AZ1, PMPCB, RPS6, SLC27A1, S100A2, BRD8, H1-3, AAAS, CSNK2B, GP5, MT1M, KANK1, CCL26, PLK2, MAPKAPK2, ZNF746, EIF4A1, TAF1, APP, NKX6-1, CYSLTR2, NDST1, SRCIN1, S100A8, RANBP1, MEIS2, PIGB, IL23A, PRKAR1B, SMAD3, ULK1, TWIST1, WDFY3
Column: pone.0200003.s006.txt--Unnamed_153

Paper: PMC6049916 (part 54 of 145)
